Paper: PMC13785604
Gene lists read by software from the paper's tables and supplementary files (Rummagene). Names were converted to human gene symbols, whatever the organism studied; row order is not kept.

Column: 41420_2026_3296_MOESM3_ESM.xlsx-TOPORS-proSummary-Gene
Genes (592): A2M, ABCD3, ABLIM1, ACTN1, ACTN4, ACTR2, ACTR3, ADH5, AFDN, AGO2, AHSA1, ALB, ALDOA, ALYREF, AMOT, AMOTL1, ANXA2, API5, ARCN1, ARPC1A, ARPC1B, ARPC2, ARPC3, ARPC4, ASNS, ATAD3A, ATAD3B, ATP5F1A, ATP5F1B, ATP5F1C, ATXN2, ATXN2L, AUTS2, BAG4, BCLAF1, BUB3, BYSL, C18orf63, C1orf35, C3, C4A, CAD, CALU, CAPRIN1, CAPZA1, CAPZA2, CAPZB, CASC3, CAT, CBLL1, CCT3, CCT4, CCT7, CDC5L, CDC73, CEP131, CEP162, CEP350, CEP43, CEP78, CHERP, CHTOP, CKB, CKMT1A, CLTC, CMAS, CMSS1, CORO1B, CORO1C, CP, CPS1, CPSF1, CPSF2, CPSF3, CPSF4, CPSF6, CPSF7, CRTC3, CSDE1, CSRP2, CTNND1, CTPS1, CTTN, DARS1, DAZAP1, DBN1, DBNL, DCAF7, DDOST, DDX1, DDX17, DDX18, DDX21, DDX3X, DDX41, DDX47, DDX5, DDX50, DDX6, DHX15, DHX30, DHX37, DHX9, DIRAS2, DIS3, DKC1, DNAJA1, DOCK7, DRG1, DSC1, DSG1, DSP, EEF1B2, EEF1D, EEF1G, EEF2, EFHD1, EFHD2, EIF2S1, EIF3A, EIF3D, EIF3G, EIF3H, EIF3I, EIF3L, EIF4A1, EIF4A3, EIF4E, EIF4E2, EIF4G1, ELAVL1, EMD, EPRS1, EWSR1, FAM120A, FAM168A, FARSA, FASN, FBL, FEN1, FER1L5, FHL1, FIP1L1, FLG2, FLII, FLNA, FLNB, FLOT2, FMR1, FUBP3, FUS, FXR1, FXR2, G3BP1, G3BP2, GAPDH, GAPDHS, GATA6, GIGYF2, GNL3, GPI, GRSF1, GRWD1, GSN, H1-10, H4C1, HACD3, HBA1, HDAC1, HELZ, HERC5, HNRNPA0, HNRNPA1, HNRNPA2B1, HNRNPA3, HNRNPAB, HNRNPC, HNRNPD, HNRNPDL, HNRNPF, HNRNPH1, HNRNPH2, HNRNPH3, HNRNPK, HNRNPL, HNRNPM, HNRNPR, HNRNPU, HNRNPUL1, HNRNPUL2, HP1BP3, HRNR, HSD17B12, HSP90AB1, HSPA1A, HSPA5, HSPA8, HSPA9, HSPD1, IARS1, IGF2BP1, IGF2BP2, IGF2BP3, IK, ILF2, ILF3, IMMT, IMPDH2, IQGAP1, IRS4, ISG20L2, ITPR2, ITPR3, ITPRID2, JUP, KDM7A, KHDRBS1, KHDRBS3, KHSRP, KLK14, KPLCE, KPNA2, KPNB1, KRI1, KRR1, KRT1, KRT10, KRT14, KRT16, KRT17, KRT18, KRT19, KRT2, KRT5, KRT6A, KRT7, KRT77, KRT78, KRT8, KRT9, LARP1, LARP4, LARP4B, LARS1, LBR, LDHA, LDHB, LIMA1, LMO7, LOX, LRPPRC, LRRC59, LSM12, LSM14A, LUC7L2, LYAR, MAGEB2, MAP4, MAP7D1, MAT2A, MATR3, MCM3, MCM4, MCM5, MCM7, MIB1, MKRN2, MOGS, MOV10, MPDZ, MPLKIP, MPRIP, MRPL16, MRPS22, MRPS25, MRPS27, MTDH, MTHFD1, MTREX, MYBBP1A, MYH10, MYH14, MYH9, MYL6, MYL6B, MYO18A, MYO1C, MYO1D, MYO6, NAP1L1, NAT10, NCBP1, NCOA5, NDUFA10, NDUFV1, NEFM, NEXN, NFS1, NKRF, NOB1, NONO, NOP2, NOP56, NOP58, NPEPL1, NPM1, NSUN2, NUCLEOLIN, NUDT21, NUFIP2, OAT, OTUD4, OTX1, PABPC1, PABPC4, PABPN1, PAICS, PALS1, PARP1, PATJ, PCBP1, PCBP2, PCM1, PCNA, PDHB, PDIA6, PDLIM7, PGAM5, PGK1, PHAX, PHF14, PHF6, PHGDH, PKM, PKP2, PLEC, PLS3, POLDIP3, POTEJ, PPHLN1, PPP1CA, PPP1CB, PPP1CC, PPP1R12A, PPP1R13L, PPP1R9B, PPP2R1A, PPP2R2A, PPP2R3C, PRDX1, PRDX2, PRDX4, PRKDC, PRKRA, PRMT5, PRPF19, PRR3, PRRC2A, PRRC2B, PRRC2C, PRSS1, PRSS3, PSMC2, PSPC1, PTBP1, PTDSS1, PURA, RACK1, RAI14, RAN, RARS1, RAVER1, RBBP6, RBFOX2, RBM10, RBM14, RBM15, RBM27, RBM33, RBM39, RBM4, RBM6, RBM7, RBM8A, RBMX, RCC2, RCN1, RNMT, RPL10, RPL10A, RPL11, RPL12, RPL13, RPL13A, RPL14, RPL17, RPL18, RPL18A, RPL19, RPL21, RPL22, RPL23, RPL23A, RPL24, RPL26, RPL27, RPL27A, RPL28, RPL29, RPL3, RPL30, RPL31, RPL32, RPL34, RPL35, RPL36, RPL4, RPL5, RPL6, RPL7, RPL7A, RPL8, RPL9, RPLP0, RPLP1, RPLP2, RPN1, RPN2, RPS10, RPS11, RPS12, RPS13, RPS14, RPS15, RPS15A, RPS16, RPS17, RPS18, RPS19, RPS2, RPS20, RPS23, RPS24, RPS25, RPS26, RPS3, RPS3A, RPS4X, RPS5, RPS6, RPS7, RPS8, RPS9, RPSA, RRBP1, RRP1B, RSL1D1, RTCB, RTRAF, RUVBL1, RUVBL2, SAFB, SAFB2, SART1, SAV1, SCML1, SDHA, SEC13, SEC16A, SERBP1, SERPINB3, SF1, SF3B1, SF3B2, SF3B3, SFPQ, SLBP, SLC16A1, SLC1A5, SLC25A1, SLC25A3, SLC25A5, SLC25A6, SLC3A2, SMN1, SMU1, SNRNP200, SNRPA1, SNRPD3, SNW1, SON, SPECC1L, SPOP, SPTAN1, SPTBN1, SRP14, SRPK1, SRRT, SRSF10, SRSF3, SRSF5, SRSF6, SRSF7, SRSF9, STAU1, STAU2, STOML2, STRAP, STT3B, SURF1, SVIL, SYNCRIP, TAF15, TARDBP, TARS1, TASOR, TBL1XR1, TBL2, TBR1, TCF20, TET2, THRAP3, TIAL1, TJP1, TMOD1, TMOD2, TMOD3, TMPO, TNRC6A, TNRC6B, TOPORS, TP53, TPM1, TPM3, TRA2A, TRA2B, TRIM21, TRIM28, TSLIG3A, TSLIG3B, TSR1, TUBA1C, TUBAL3, TUBB, TUBB4B, TUFM, TWF1, U2AF1, U2AF2, UACA, UBA1, UBAP2, UBAP2L, UNC45A, UPF1, USP10, USP7, VARS1, VDAC2, VIM, VTN, WDR11, WDR33, WDR5, WDR82, XIAP, XRCC6, XRN2, YBX1, YBX3, YLPM1, YTHDC2, YTHDF1, YTHDF2, YTHDF3, YWHAQ, ZC3H11A, ZC3H15, ZC3H4, ZC3HAV1, ZC3HAV1L, ZCCHC3, ZFR, ZIC2, ZNF207, ZNF326, ZNF598, ZNF608, ZNF609, ZNF638, ZNF703, ZNRD2

Column: 41420_2026_3296_MOESM3_ESM.xlsx-igG-proSummary-Gene
Genes (433): A2M, ABCD3, ABLIM1, ACTBL2, ACTN4, ACTR2, ACTR3, ADAR, ADH5, ALB, ALYREF, AMER2, AMOT, ANXA2, API5, ARPC1A, ARPC1B, ARPC2, ARPC3, ARPC4, ASNS, ATAD3A, ATAD3B, ATP5F1A, ATP5F1B, ATXN2, ATXN2L, AUTS2, BCLAF1, BLMH, BUB3, BYSL, C18orf63, C3, CAD, CALU, CAPRIN1, CAPZA1, CAPZA2, CAPZB, CASC3, CBLL1, CCT4, CDC73, CHERP, CHTOP, CLTC, CMSS1, CORO1C, CORO2A, CP, CPS1, CPSF1, CPSF2, CPSF3, CPSF4, CPSF6, CPSF7, CRTC3, CSDE1, CSRP2, CTNND1, CTTN, DARS1, DAZAP1, DBN1, DCAF7, DDX1, DDX17, DDX21, DDX28, DDX3X, DDX5, DDX50, DDX6, DHX15, DHX30, DHX9, DIRAS2, DKC1, DNAJA1, DOCK7, DPM1, DSC1, DSG1, DSP, EDC4, EEF1B2, EEF1D, EEF1G, EEF2, EFHD1, EFHD2, EIF3D, EIF3F, EIF4A1, EIF4A3, EIF4E, EIF4G1, ELAVL1, EMD, EPRS1, EWSR1, FAM120A, FAM168A, FARSA, FASN, FBL, FIP1L1, FLG2, FLII, FLNA, FLNB, FLOT2, FMR1, FTCD, FUBP3, FUS, FXR1, FXR2, G3BP1, G3BP2, GAPDH, GAPDHS, GATA6, GIGYF2, GNL3, GOT1, GPI, GSN, H4C1, HBA1, HELZ, HNRNPA0, HNRNPA1, HNRNPA2B1, HNRNPA3, HNRNPAB, HNRNPC, HNRNPD, HNRNPDL, HNRNPF, HNRNPH1, HNRNPH2, HNRNPH3, HNRNPK, HNRNPL, HNRNPM, HNRNPR, HNRNPU, HNRNPUL1, HP1BP3, HRNR, HSP90AB1, HSPA1A, HSPA5, HSPA8, HSPA9, HSPD1, IGF2BP1, IGF2BP2, IGF2BP3, ILF2, ILF3, IMPDH2, ITPR3, JUP, KHDRBS1, KHDRBS3, KHSRP, KLK14, KPLCE, KPNA2, KPNB1, KRR1, KRT1, KRT10, KRT14, KRT16, KRT17, KRT18, KRT2, KRT5, KRT7, KRT73, KRT77, KRT78, KRT8, KRT9, LARP1, LARP4, LARP4B, LDHA, LDHB, LIMA1, LORICRIN, LOX, LRRC59, LSM12, LSM14A, LYZ, MAGT1, MAP7D1, MATR3, MCM4, MCM7, MFHAS1, MOGS, MOV10, MPRIP, MRPS25, MTHFD1, MTREX, MYBBP1A, MYH10, MYH11, MYH14, MYH9, MYL6, MYO18A, MYO1C, MYO1D, MYO6, NAT10, NDUFV1, NEXN, NKRF, NONO, NOP2, NPM1, NUCLEOLIN, NUDT21, NUFIP2, OTUD4, OTX1, PABPC1, PABPC4, PABPN1, PARP1, PCBP1, PCBP2, PDHB, PGAM5, PHAX, PHF6, PHGDH, PIP, PKM, PKP1, PKP2, PLEC, POLDIP3, POTEJ, PPHLN1, PPP1CA, PPP1CB, PPP1CC, PPP1R12A, PPP1R13L, PPP1R9B, PPP2R1A, PRDX1, PRDX2, PRKDC, PRPF19, PRRC2A, PRRC2B, PRRC2C, PRSS1, PRSS3, PSPC1, PTBP1, PURA, RACK1, RAI14, RAN, RAVER1, RBFOX2, RBM10, RBM14, RBM15, RBM27, RBM33, RBM39, RBM4, RBM6, RBM7, RBMX, RCC2, RCN1, RFC2, RNMT, RPL10, RPL10A, RPL11, RPL12, RPL13, RPL13A, RPL14, RPL17, RPL18, RPL18A, RPL19, RPL21, RPL22, RPL23, RPL23A, RPL24, RPL27, RPL27A, RPL28, RPL29, RPL3, RPL31, RPL35, RPL36, RPL4, RPL5, RPL6, RPL7, RPL7A, RPL8, RPL9, RPLP0, RPLP1, RPLP2, RPN1, RPS10, RPS11, RPS13, RPS14, RPS15, RPS15A, RPS16, RPS17, RPS18, RPS2, RPS20, RPS23, RPS24, RPS25, RPS3, RPS3A, RPS4X, RPS5, RPS6, RPS7, RPS8, RPS9, RPSA, RRP1B, RSL1D1, RTCB, RTRAF, SAFB, SART1, SEC16A, SERBP1, SERPINB12, SF1, SF3B1, SF3B2, SF3B3, SFPQ, SHMT2, SLC1A5, SLC25A1, SLC25A11, SLC25A3, SLC25A5, SNRNP200, SNRPD3, SNW1, SPECC1L, SPTAN1, SPTBN1, SRRT, SRSF1, SRSF3, SRSF5, SRSF7, SRSF9, STAU1, SURF1, SVIL, SYNCRIP, TAF15, TARDBP, TBR1, TCF20, TGM1, THRAP3, TIAL1, TJP1, TMOD1, TMOD3, TNRC6B, TPM1, TPM3, TRA2A, TRA2B, TRIM21, TRIM28, TSLIG3A, TSLIG3B, TUBB, TUBB3, TUBB4B, TUFM, TWF1, UACA, UBA1, UBAP2, UBAP2L, UPF1, USP10, VIM, WDR33, XIAP, XRN2, YBX1, YBX3, YLPM1, YTHDC2, YTHDF2, YWHAE, ZC3HAV1, ZCCHC3, ZFR, ZIC2, ZNF326, ZNF608, ZNF638

Column: 41420_2026_3296_MOESM3_ESM.xlsx-TOPORS_Unique_Proteins-TOPORS_Unique_Proteins
Genes (186): ACTN1, AFDN, AGO2, AHSA1, ALDOA, AMOTL1, ARCN1, ATP5F1C, BAG4, C1orf35, C4A, CAT, CCT3, CCT7, CDC5L, CEP131, CEP162, CEP350, CEP43, CEP78, CKB, CKMT1A, CMAS, CORO1B, CTPS1, DBNL, DDOST, DDX18, DDX41, DDX47, DHX37, DIS3, DRG1, EIF2S1, EIF3A, EIF3G, EIF3H, EIF3I, EIF3L, EIF4E2, FEN1, FER1L5, FHL1, GRSF1, GRWD1, H1-10, HACD3, HDAC1, HERC5, HNRNPUL2, HSD17B12, IARS1, IK, IMMT, IQGAP1, IRS4, ISG20L2, ITPR2, ITPRID2, KDM7A, KRI1, KRT19, KRT6A, LARS1, LBR, LMO7, LRPPRC, LUC7L2, LYAR, MAGEB2, MAP4, MAT2A, MCM3, MCM5, MIB1, MKRN2, MPDZ, MPLKIP, MRPL16, MRPS22, MRPS27, MTDH, MYL6B, NAP1L1, NCBP1, NCOA5, NDUFA10, NEFM, NFS1, NOB1, NOP56, NOP58, NPEPL1, NSUN2, OAT, PAICS, PALS1, PATJ, PCM1, PCNA, PDIA6, PDLIM7, PGK1, PHF14, PLS3, PPP2R2A, PPP2R3C, PRDX4, PRKRA, PRMT5, PRR3, PSMC2, PTDSS1, RARS1, RBBP6, RBM8A, RPL26, RPL30, RPL32, RPL34, RPN2, RPS12, RPS19, RPS26, RRBP1, RUVBL1, RUVBL2, SAFB2, SAV1, SCML1, SDHA, SEC13, SERPINB3, SLBP, SLC16A1, SLC25A6, SLC3A2, SMN1, SMU1, SNRPA1, SON, SPOP, SRP14, SRPK1, SRSF10, SRSF6, STAU2, STOML2, STRAP, STT3B, TARS1, TASOR, TBL1XR1, TBL2, TET2, TMOD2, TMPO, TNRC6A, TOPORS, TP53, TSR1, TUBA1C, TUBAL3, U2AF1, U2AF2, UNC45A, USP7, VARS1, VDAC2, VTN, WDR11, WDR5, WDR82, XRCC6, YTHDF1, YTHDF3, YWHAQ, ZC3H11A, ZC3H15, ZC3H4, ZC3HAV1L, ZNF207, ZNF598, ZNF609, ZNF703, ZNRD2
